Paper: PMC4501874
Gene lists read by software from the paper's tables and supplementary files (Rummagene). Names were converted to human gene symbols, whatever the organism studied; row order is not kept.

Column: v1.xml-Table_1-Protein_symbol
Genes (45): AP2B1, PGAM1, ALDOA, IQGAP1, EEF1A1, PGK1, TSG101, AGFG1, EZR, CDKN2A, MFGE8, GDI2, ARHGDIA, RHOC, TUB, VPS36, SNF8, THBS1, HSPA8, MSN, PKM, CD82, VPS25, CLDN1, RHOA, RPS27A, FASN, GAPDH, CFL1, SDCBP, CLTC, SNAP23, RDX, HRAS, CD81, PDCD6IP, RAP1B, RAP2B, STX3, CD9, RRAS2, VPS28, AP2A1, FLVCR2, CD63
